Paper: PMC7836571
Source: Rummagene, which extracts columns of genes from supplementary tables. Genes are given as human symbols even where the study used another organism, and not in the table's order.

Column: 12014_2021_Article_9313.nxml--Gene_name; 12014_2021_9313_MOESM4_ESM.xlsx-N_1_highly_confident-Gene_name
Caption: In the nine publications considered, 167 different proteins that correspond to 1**3**  Full list of the 16 proteins whose expression patterns change consistently when comparing pre-eclamptic versus control urine samplesCPPLGSERPINA1C3KNG1COL1A1COL3A1ALBTFSERPINA5GSNUMODPTGDSHBBHSPG2LMAN2
Genes (16): ALB, C3, COL1A1, COL3A1, CP, GSN, HBB, HSPG2, KNG1, LMAN2, PLG, PTGDS, SERPINA1, SERPINA5, TF, UMOD

Column: 12014_2021_9313_MOESM5_ESM.xlsx-Hypertension_2018-Unnamed_2
Caption: between the mother and the fetus. The limited number of published articles (n = **5**)  Additional file 5: Table S4. Complete list of proteins described in the literature as differentially regulated from other sample sources (cerebrospinal fluid, amniotic fluid, decidual tissue)
Genes (6): FAP, FSTL3, GNLY, INHBA, PRSS2, SERPINE1

Column: 12014_2021_9313_MOESM5_ESM.xlsx-Gynecol_Obstet_Invest_2012-Unnamed_2
Genes (17): ANXA5, ARHGDIA, ARHGDIB, CAPZA1, CLIC1, FGB, HBB, HSP90B1, NPRL3, PARK7, PGK1, PHB1, PSMA1, SERPINA1, SOD1, TAGLN2, TPM4

Column: 12014_2021_9313_MOESM5_ESM.xlsx-summary-Gene_name
Genes (26): ANXA5, APOA1, ARHGDIA, ARHGDIB, CAPZA1, CLIC1, FAP, FGB, FSTL3, GNLY, HBA1, HBB, HSP90B1, INHBA, NPRL3, PARK7, PGK1, PHB1, PRSS2, PSMA1, SERPINA1, SERPINE1, SOD1, TAGLN2, TPM4, TTR

Column: 12014_2021_9313_MOESM2_ESM.xlsx-all_redundant_proteins-Gene_name; 12014_2021_9313_MOESM2_ESM.xlsx-non_redundant_proteins-Gene_name; 12014_2021_9313_MOESM2_ESM.xlsx-SORTED_BY_ACCESSION-Gene_name
Caption: the assessment of predictive markers associated with pre-eclampsia. Since the first data published in **2**  Additional file 2: Table S1. Complete list of proteins described in the literature as differentially regulated from placental samples
Genes (882): A2M, ABCB1, ABCB10, ABCB9, ABCD3, ABCE1, ABHD11, ABI3BP, ACAD9, ACADM, ACADS, ACADVL, ACBD3, ACO2, ACP1, ACSS1, ACTA1, ACTB, ACTC1, ACTG1, ACTN1, ACTN2, ACTN3, ACTN4, ADAM12, ADAMTS4, ADAMTSL3, ADAMTSL4, ADD2, ADGRA2, ADGRG1, ADRM1, AGBL2, AGL, AHCYL2, AHNAK, AHSG, AK1, AK4, AKR1A1, ALAD, ALB, ALDH4A1, ALDH5A1, ALDH7A1, ALDOA, ALG9, ALPP, ANKRD36, ANXA1, ANXA11, ANXA2, ANXA3, ANXA4, ANXA5, ANXA6, ANXA7, AOC1, AP2A1, APBB2, APOA1, APOA4, APOC3, APOC4, APOD, APOE, ARHGAP11A, ARHGAP22, ARID3A, ARMC1, ASPSCR1, ASS1, ATAD1, ATF3, ATIC, ATP13A3, ATP5F1A, ATP5F1B, ATP5F1D, ATP5PB, ATP6V0A1, ATP6V1A, ATP6V1D, ATP6V1E1, ATP6V1H, AUP1, B2M, B4GALT1, BAIAP2, BASP1, BCAM, BCAP31, BCAT2, BCL2, BCLAF1, BID, BNIP3, BPGM, BRCA1, BSG, BZW2, C1QBP, C1QC, C2, C3, C4B, C4BPA, C8B, CA1, CABP1, CALM1, CALR, CALU, CAMTA2, CANX, CAPG, CAPN6, CAPZA1, CARHSP1, CAST, CAT, CAV1, CAVIN1, CCDC6, CCNY, CD209, CD276, CD59, CD63, CELSR3, CFL1, CGA, CHMP3, CHMP5, CHPF, CIAO3, CKAP4, CKMT1A, CLIC1, CLIC3, CLNS1A, CLTC, CNDP2, CNOT12, CNOT3, COASY, COBLL1, COG5, COL14A1, COL18A1, COL4A5, COL5A2, COMMD2, COTL1, COX5B, COX6B1, COX6C, COX7A2, COX7C, CP, CPB2, CPNE1, CPT2, CRAT, CRIM1, CSH1, CSRP1, CSRP2, CST6, CTNNA1, CTSA, CTSD, CTTN, CUL1, CYB5B, CYB5R1, CYB5R3, CYBB, CYP11A1, CYP19A1, DBT, DCPS, DDI2, DDX17, DERA, DERL1, DES, DFFA, DGKZ, DGLUCY, DIS3, DLD, DLST, DMD, DNAH12, DNAH9, DNAJB11, DNAJC11, DNAJC5, DNPH1, DOCK1, DPP3, DPP4, DSP, DUSP3, DUT, DYNLL1, DYSF, EBI3, ECH1, ECHS1, ECI1, ECPAS, EDC3, EEA1, EEF1E1, EEF1G, EEF2, EFCAB6, EFHD1, EGFLAM, EGFR, EHD1, EHD2, EIF3A, EIF3H, EIF3L, EIF4A3, EIF4B, EMC8, EMILIN1, EMILIN2, EML2, ENDOD1, ENG, ENO1, ENO2, ENPP1, ENSA, EPB41, EPB41L2, EPHB6, EPN3, EPRS1, EPS8L1, EPS8L2, ERAL1, ERGIC1, ERLIN1, ERO1A, ERP29, ERP44, ESRP1, ETFA, ETFB, EXOC1, EZR, F11, F12, F13A1, F13B, F2, FABP5, FAM13A, FAM162B, FBLN1, FBN1, FBN2, FDX1, FDXR, FERMT2, FERMT3, FGA, FGB, FGG, FHOD1, FKBP4, FKBP8, FLAD1, FLNA, FLNB, FLNC, FLT1, FMNL1, FMOD, FN1, FNDC3B, FRAS1, FSTL1, FSTL3, FTCD, FTL, GABRG2, GALNT2, GALT, GAPDH, GBF1, GC, GCLM, GDF15, GDI2, GGCT, GIMAP8, GKAP1, GLDC, GLG1, GLS, GLT8D1, GLUD1, GM2A, GMPPA, GMPS, GNAI1, GNB1, GNE, GNL1, GNLY, GNS, GOT2, GPD2, GPNMB, GPX1, GPX3, GRAMD2B, GRHPR, GRM3, GRSF1, GSN, GSTA1, GSTA3, GSTK1, GSTP1, GSTT2B, GUCY1B1, GUSB, GYS1, GZF1, H1-4, H1-5, H2AC20, H2AX, H2BC21, HADH, HADHA, HADHB, HBA1, HBB, HBD, HBE1, HBG1, HBG2, HBM, HBZ, HCCS, HCLS1, HDGF, HERC2, HEXA, HEXB, HGF, HIP1R, HNRNPA2B1, HNRNPC, HNRNPK, HOPX, HOXC6, HP, HPGD, HPX, HSD11B2, HSD17B1, HSD17B2, HSD17B8, HSD3B1, HSP90AA1, HSP90AB1, HSP90B1, HSPA1A, HSPA1L, HSPA2, HSPA5, HSPA6, HSPA8, HSPA9, HSPB1, HSPD1, HSPE1, HSPG2, HTATIP2, HTRA1, HTT, HYOU1, IDH1, IGF2BP3, IGF2R, IL1B, INA, INTS1, IQGAP1, IQGAP3, ISCA2, ISCU, ISLR, ISYNA1, ITGA6, ITGAV, ITGB1, ITGBL1, ITIH1, ITIH2, ITIH3, ITIH4, KANK2, KARS1, KCNN4, KCP, KIAA1217, KIFBP, KIRREL3, KLHL42, KNG1, KNL1, KRT10, KRT18, KRT19, KRT25, KRT7, KRT8, KRT9, KYNU, LAMA1, LAMA2, LAMA5, LAMB2, LAMC1, LAMP1, LAMP2, LBP, LCN2, LCP1, LDHA, LDHB, LDLR, LGALS3BP, LIFR, LIMCH1, LIMK2, LIMS4, LLGL2, LMAN1, LMNA, LMNB1, LMNB2, LPIN2, LRG1, LRP1, LRP2, LRRC59, LTBP1, LTF, LUC7L2, LUM, LVRN, LYPLA1, LYPLA2, MACO1, MACROD1, MAOA, MAP3K5, MAT2A, MAVS, MCCC1, MCCC2, MCM7, MDH1, MDH2, ME2, MFN2, MGLL, MGME1, MIA3, MICOS10, MICU2, MIGA1, MME, MOGS, MON2, MPC2, MPO, MRGBP, MRPL12, MRPL19, MRPL2, MRPL44, MRPL47, MRPS22, MSN, MTCH1, MTCH2, MTIF2, MTIF3, MTPN, MUC1, MUC15, MX1, MYH11, MYH14, MYL6, MYL9, MYLK, MYOF, NANS, NAPRT, NCKAP1, NDRG1, NDUFA5, NDUFAF2, NDUFAF4, NDUFB7, NDUFB8, NDUFB9, NDUFS3, NDUFS7, NDUFV1, NDUFV2, NDUFV3, NECTIN4, NES, NFKB1, NFS1, NGRN, NHERF1, NIBAN2, NID1, NID2, NIFK, NIN, NIPSNAP3A, NLRX1, NME1, NOS3, NSD2, NT5E, NUCB2, NUCKS1, NUMA1, NUP43, NUP62, NUSAP1, OAS3, OGA, OGDH, OLFML1, OPA3, ORM1, ORM2, OXR1, P4HA1, P4HB, PABPC4, PACS1, PACSIN2, PAEP, PAGE4, PAICS, PAPPA2, PARK7, PARL, PCDH15, PCYOX1, PDCD10, PDCD4, PDCD6, PDE3A, PDE4DIP, PDHA1, PDIA3, PDIA4, PDIA5, PDIA6, PDLIM7, PDS5A, PEBP1, PECAM1, PEX11B, PFKL, PGAM1, PGCKA1, PGM1, PGM3, PGM5, PHB1, PISD, PITRM1, PKM, PKP2, PLCD3, PLEC, PLG, PLXNB1, PM20D1, PML, POLDIP2, POSTN, POTEJ, PPBP, PPFIA1, PPFIA2, PPFIBP2, PPIB, PPOX, PPP1CA, PPP1R14B, PPP1R18, PPP1R42, PPP2R1A, PPP4R2, PPT1, PRDX1, PRDX2, PRDX3, PRDX4, PRDX5, PRDX6, PRG2, PRKCSH, PRKDC, PSG2, PSG3, PSG4, PSMA1, PSMA2, PSMA6, PSMB7, PSMC6, PSMD7, PTBP1, PTGES, PTGES3, PTPN12, PUF60, PWP2, PXDN, PXK, PYCR1, PZP, QSOX1, RAB15, RAB1B, RAB35, RAB39B, RAB4B, RABEP1, RAD23B, RANBP2, RAP2B, RBM3, RBMX, RBP4, RC3H2, RCC2, RCN1, RCSD1, RDX, REEP4, RGS3, RHOT2, RMDN1, RNASEH2C, RO60, RPA3, RPL10A, RPL18, RPL18A, RPL21, RPL27A, RPL3, RPL31, RPL35A, RPL4, RPL5, RPL7A, RPL8, RPLP0, RPLP2, RPS11, RPS16, RPS18, RPS2, RPS25, RPS27A, RPS3, RPS5, RPS6, RPS7, RPSA, RTN4, RUBCN, RYR3, S100A11, S100A6, S100A8, SAFB, SAMD4B, SAR1B, SCAF11, SCARB1, SCIN, SEC22B, SEC31A, SEC61A1, SELENOT, SEPHS1, SEPTIN14, SEPTIN2, SEPTIN7, SEPTIN8, SERPINA1, SERPINA3, SERPINA4, SERPINB1, SERPINB2, SERPINB9, SERPINC1, SERPINE2, SERPINF2, SERPINH1, SFN, SFXN2, SFXN3, SH3BGRL3, SH3KBP1, SHMT2, SHTN1, SIGLEC6, SLC22A11, SLC25A26, SLC25A35, SLC25A4, SLC25A5, SLC25A6, SLC2A1, SLC30A1, SLC30A7, SLC75A1, SLCO1A2, SMS, SNCA, SND1, SNTB2, SOD1, SOD2, SORBS2, SPAG9, SPR, SPTBN1, SQOR, SQSTM1, SRI, SRP19, SRPX, SRRM2, SRRT, SRSF1, SRSF2, SSU72, STAB1, STAC, STARD3, STIM1, STK10, STMN1, STOM, STRIP1, SUCLG1, SULT1A2, SULT2B1, SVEP1, SYDE1, SYNJ1, TACC2, TAF5L, TAGLN, TAGLN2, TAP1, TAPBP, TCHH, TCIRG1, TECR, TF, TFPI2, TFRC, TGFB1I1, TGFBI, TGFBR1, TGM2, THBS1, THRAP3, TIAL1, TIMM21, TIMP3, TINAGL1, TJP1, TKFC, TKT, TLN1, TMED4, TMEM120A, TMEM198, TMEM205, TMX1, TNC, TNPO1, TNS2, TNS3, TNXB, TOM1L2, TOMM34, TOMM70, TPBG, TPD52L2, TPM2, TPP1, TPP2, TRAP1, TRAPPC5, TRIM29, TRIM41, TRIOBP, TRIP11, TRIP12, TSG101, TSGA10IP, TSHZ1, TTC19, TTC21A, TTN, TTR, TUBA1C, TUBB, TUBB4B, TUFM, TWF1, TXN, TXNDC5, TXNRD1, UBA1, UBA2, UBE2L3, UBR1, UGDH, UNC13D, UQCR10, UQCRC2, UQCRFS1, UQCRH, UQCRQ, USP24, USP47, USP48, VAMP1, VAMP2, VCAM1, VCAN, VCL, VDAC1, VDAC2, VIM, VPS13C, VSIR, VTN, VWA8, WASL, WDR1, XRCC5, XRN2, YBX3, YWHAE, YWHAG, YWHAZ, ZC3HAV1, ZPR1

Column: 12014_2021_9313_MOESM2_ESM.xlsx-N_1-Gene_name
Genes (151): A2M, ABHD11, ACTB, ACTG1, ACTN4, AHSG, ALB, ANXA1, ANXA11, ANXA2, ANXA4, ANXA5, ANXA6, APOA1, APOD, APOE, ATIC, BASP1, BPGM, C3, C4B, CA1, CALR, CANX, CAPZA1, CAT, CAVIN1, CD59, CFL1, CKMT1A, CLIC1, CLIC3, CLTC, CNOT12, COL14A1, CP, CYB5B, CYP11A1, DES, DYSF, EBI3, EFHD1, ENG, ENO1, ERO1A, ERP29, ETFA, EXOC1, EZR, F13A1, F2, FBLN1, FBN1, FGB, FGG, FLT1, FN1, GAPDH, GC, GDI2, GLDC, GPD2, GPNMB, GSTK1, GSTP1, H1-5, HADHA, HADHB, HBA1, HBB, HBG1, HBG2, HBZ, HP, HPX, HSD17B2, HSP90AA1, HSP90B1, HSPA5, HSPA8, HSPB1, HSPD1, HSPG2, HYOU1, IL1B, ITGA6, ITGB1, KNG1, KRT18, KRT19, LAMA1, LAMB2, LDHB, LTF, LUM, LVRN, MDH2, ME2, MME, MYL6, NDUFV1, NIBAN2, P4HB, PAEP, PAGE4, PAPPA2, PDCD6, PDIA3, PDIA5, PDIA6, PECAM1, PHB1, PLG, PPOX, PRDX1, PRDX2, PRDX3, PRDX4, PRDX5, PRDX6, PRG2, PRKDC, RCN1, RPL27A, RPL4, S100A11, S100A8, SEPTIN2, SERPINA1, SERPINB2, SERPINH1, SIGLEC6, SOD1, SRI, SRSF2, TAGLN2, TF, TFRC, TGM2, TKT, TPP1, TUBB, TUFM, UGDH, VCL, VDAC1, VDAC2, VIM, VTN, VWA8, WDR1

Column: 12014_2021_9313_MOESM2_ESM.xlsx-N_2-Gene_name
Genes (46): ACTB, ACTG1, ALB, ANXA1, ANXA2, ANXA4, ANXA6, ATIC, CALR, CANX, CAT, CKMT1A, CLIC1, CLIC3, CLTC, COL14A1, CP, CYP11A1, ENO1, EZR, FGB, FGG, FLT1, FN1, GAPDH, HBA1, HBG1, HBZ, HP, HSP90B1, HSPA5, HSPA8, HSPB1, ITGB1, MDH2, PAPPA2, PDIA3, PLG, PRDX1, PRDX2, PRDX3, PRDX6, SERPINA1, SERPINB2, TGM2, TKT

Column: 12014_2021_9313_MOESM2_ESM.xlsx-N_3-Gene_name
Genes (16): ALB, ANXA1, ANXA2, ANXA4, CANX, CAT, CLIC3, CYP11A1, FGG, FN1, HSPA5, HSPA8, HSPB1, PDIA3, PLG, PRDX2

Column: 12014_2021_9313_MOESM2_ESM.xlsx-highly-confident-Gene_name
Genes (18): ACTG1, ALB, ANXA4, ANXA6, ATIC, CAT, CLIC3, CYP11A1, FGB, FGG, FLT1, GAPDH, HBZ, HSPA5, HSPB1, PAPPA2, PLG, PRDX2

Column: 12014_2021_9313_MOESM3_ESM.xlsx-All_redundant_proteins-Gene_name; 12014_2021_9313_MOESM3_ESM.xlsx-sorted_by_Accession-Gene_name
Caption: of published articles describing quantitative proteomic results using plasma and serum pre-eclamptic samples is **3**  Additional file 3: Table S2. Complete list of proteins described in the literature as differentially regulated from serum/plasma samples
Genes (630): A1BG, A2M, ABHD14B, ABL2, ACP5, ACTA1, ACTA2, ACTB, ACTN1, ACTN4, ACTR1A, ADAM12, ADAMTS1, ADAMTS13, ADCY9, AFG1L, AFM, AFP, AGRP, AGT, AHSG, AKR1B1, ALB, ALCAM, ALDOA, ALPL, AMBP, ANG, ANGPT1, ANGPT2, ANKDD1A, ANXA1, ANXA5, AP2M1, APC, APCS, APLP2, APMAP, APOA1, APOA2, APOA4, APOB, APOC1, APOC2, APOC3, APOC4, APOD, APOE, APOF, APOH, APOL1, APOM, APOOL, APP, ARG1, ARHGAP29, ARPC4, ARSA, ATP5F1E, ATP5MF, ATP5MG, ATP5MJ, ATP5MK, ATP5PB, ATP5PD, ATP6AP2, ATRN, AZGP1, B2M, B4GALT5, BARD1, BBX, BCAN, BCHE, BDNF, BIN2, BIRC3, BLVRB, BMP1, BPTF, BRD9, BSG, BTD, C1QA, C1QB, C1QBP, C1QC, C1R, C1RL, C1S, C3, C4A, C4B, C4BPA, C4BPB, C5, C6, C7, C8B, C8G, C9, CA1, CADM1, CAMK2G, CAMP, CAP1, CASP10, CASP14, CAT, CCL11, CCL13, CCL2, CCL23, CCN4, CD14, CD200R1, CD27, CD274, CD33, CD36, CD44, CD55, CD5L, CD81, CD86, CD99, CDH1, CDH3, CDH5, CDH6, CDK2, CDK8, CEMIP2, CEP350, CFAP410, CFB, CFD, CFH, CFHR1, CFHR2, CFHR5, CFL1, CFP, CGA, CGB1, CGB2, CGB3, CHD1L, CHRDL1, CLCN6, CLDND1, CLIC1, CLU, CNDP2, CNTFR, COL11A1, COL1A1, COL23A1, COL4A1, COL4A6, COL6A1, COL6A3, COMP, CP, CPN1, CRKL, CRP, CSH1, CSNK2A2, CSNK2B, CST3, CSTA, CTBS, CTNNA1, CTSD, CTTN, CTU2, CXCL10, CXCL12, CYP3A4, CYTH3, DAD1, DAG1, DAPK3, DBNL, DCD, DDOST, DGKK, DKKL1, DMP1, DNAAF11, DNAJC19, DSG1, DUSP3, ECE1, ECM1, EDEM3, EEF1E1, EFEMP1, EFHD2, EFR3B, ELOVL1, EMC10, ENG, ENO1, ENPP2, EPB41, EPHB2, EPHB6, EPS15L1, ERBB4, ESD, ESM1, ETHE1, F10, F11, F12, F13A1, F13B, F2, F3, F5, F7, F9, FAF2, FAM178B, FAM204A, FAM20C, FAM234B, FBLN1, FBN1, FBN2, FCGBP, FCGR3B, FCHO1, FCN2, FCN3, FCRL3, FETUB, FGA, FGB, FGFRL1, FGG, FKBP11, FLNA, FLT1, FLT3, FLT4, FN1, FOLH1, FSTL3, FTH1, GAPDH, GC, GDF11, GGH, GHRHR, GOT2, GP1BA, GP5, GPI, GPX3, GREM1, GSN, GSTP1, GTPBP3, H2AZ1, H2BC5, H4C1, H6PD, HABP2, HBA1, HBB, HBG2, HBZ, HDGFL2, HERC3, HGFAC, HGS, HIBADH, HIF3A, HLA-A, HLA-DQA2, HLA-DRB1, HMCN1, HMGB1, HNRNPD, HP, HPGD, HPX, HRG, HRNR, HSD17B10, HSP90AA1, HSPA1A, HSPA5, HSPA8, HSPD1, HTRA2, ICAM1, ICOSLG, IFIT3, IFNA2, IGF1, IGF2, IGFALS, IGFBP1, IGFBP2, IGFBP3, IGFBP5, IGLL5, IKBIP, IL18BP, IL1B, IL1RAP, IL22RA2, IL23R, IL33R, IL6, IL6ST, IMPDH2, INHBA, ISCA2, ITFG2, ITGA2B, ITGA4, ITGAV, ITGB1, ITGB5, ITIH1, ITIH2, ITIH3, ITIH4, ITM2B, ITPR2, JAG1, JCHAIN, KCNMA1, KDM1A, KDR, KIT, KLHL36, KLK14, KLK3, KLKB1, KNG1, KPNB1, KRT10, KRT14, KRT17, KRT35, KRT36, KRT6A, KRT6C, KRT82, KRT85, KRT86, KRT9, KRTAP3-1, LAMB1, LBP, LCP1, LDHB, LEPR, LGALS1, LGALS3BP, LNPEP, LPA, LRG1, LRIG3, LRPAP1, LRRC40, LRRC58, LSAMP, LTBP1, LTF, LUM, LY96, LYRM2, LYZ, MAP3K15, MAPRE1, MASP2, MBL2, MCAM, MDK, MDP1, MET, MICOS10, MMP12, MMP17, MMP2, MMP7, MMP8, MMP9, MMRN2, MNDA, MRPL23, MRPL41, MST1, MT-ATP6, MT-ND6, MTFP1, MTMR3, MTNR1A, MYCBP2, NAA38, NAAA, NAP1L4, NCK1, NDUFA6, NDUFB6, NID1, NID2, NLGN4X, NOTCH1, NOTUM, NRXN3, NUB1, OLFML2B, OMD, OPCML, OSM, PAEP, PAK5, PAPPA, PAPPA2, PCLO, PDE2A, PDGFB, PDIA3, PDXK, PDZD2, PDZD9, PEPD, PF4, PFN1, PGF, PGLYRP2, PHB2, PI16, PIGR, PKM, PLAT, PLEK, PLG, PLTP, POLD3, POLR3GL, PON1, POR, POTEE, PPA1, PPBP, PPIA, PPID, PPIF, PPIG, PPP3R1, PRDX2, PRKACA, PRKCA, PRKCZ, PRKX, PROC, PROCR, PROS1, PROZ, PRSS1, PRSS2, PRSS3, PSG1, PSG11, PSG2, PSG3, PSG4, PSG5, PSG9, PTK6, PTPRD, PTPRG, PXDN, PZP, QSOX1, RAB7B, RAN, RBBP7, RBP4, RNF24, RNGTT, ROBO4, RPL41, RTN4R, S100A4, S100A6, SAA1, SAA2, SAA4, SBSN, SCARB2, SCMH1, SCO1, SDC4, SEC11A, SEC61A1, SEC61G, SEL1L, SELENOP, SELL, SERINC3, SERPINA1, SERPINA10, SERPINA3, SERPINA4, SERPINA5, SERPINA6, SERPINA7, SERPINC1, SERPIND1, SERPINE1, SERPINF1, SERPINF2, SERPING1, SFN, SFRP1, SH3BGRL3, SH3GLB1, SHBG, SHROOM3, SIGLEC6, SIL1, SLC25A15, SLC25A21, SLC25A5, SLC25A6, SLC35A4, SLC38A1, SLC39A3, SLC39A8, SLC40A1, SLC71A2, SLIT3, SLTM, SMPDL3A, SNRPD3, SOD2, SOD3, SORBS3, SORL1, SPARC, SPCS2, SPINT1, SPOCK1, SPP2, SRSF3, SSBP1, SSR1, STC1, STK17B, STK4, STMN3, STT3A, STX1A, SVEP1, SYNGR1, TAGLN2, TBPL1, TEK, TEN1, TEX15, TF, TFAM, TFPI, TFR2, TGFA, TGFB1, TGFB2, THBS1, THBS2, THRB, TIMM17B, TIMM23, TIMP2, TIMP3, TLN1, TM9SF3, TMED3, TMEM97, TMOD1, TMSB4X, TNF, TNFRSF21, TNFSF11, TNFSF13B, TOMM40, TOMM5, TPI1, TPM4, TPSB2, TRIM3, TSPAN14, TSPAN31, TTN, TTR, TUBB1, TYRO3, UPF1, UQCRB, UQCRC1, UQCRFS1, UQCRQ, VASN, VASP, VCL, VEGFA, VKORC1L1, VPS4B, VTA1, VTN, VWF, WDR44, WFDC13, YIPF4, YIPF6, YWHAZ, ZBTB35, ZDHHC14, ZNF208, ZNF280D, ZYX

Column: 12014_2021_9313_MOESM3_ESM.xlsx-non-redundant_proteins-Gene_name
Genes (611): A1BG, ABHD14B, ABL2, ACP5, ACTA1, ACTA2, ACTB, ACTN1, ACTN4, ACTR1A, ADAM12, ADAMTS1, ADAMTS13, ADCY9, AFG1L, AFP, AGRP, AGT, AHSG, AKR1B1, ALB, ALCAM, ALDOA, ALPL, AMBP, ANG, ANGPT1, ANGPT2, ANKDD1A, ANXA1, ANXA5, AP2M1, APC, APCS, APLP2, APMAP, APOA1, APOA2, APOA4, APOB, APOC1, APOC2, APOC3, APOC4, APOD, APOE, APOF, APOH, APOL1, APOM, APOOL, APP, ARG1, ARHGAP29, ARPC4, ARSA, ATP5F1E, ATP5MF, ATP5MG, ATP5MJ, ATP5MK, ATP5PB, ATP5PD, ATP6AP2, ATRN, AZGP1, B2M, B4GALT5, BARD1, BBX, BCAN, BCHE, BDNF, BIN2, BIRC3, BLVRB, BMP1, BPTF, BRD9, BSG, BTD, C1QA, C1QB, C1QBP, C1QC, C1R, C1RL, C1S, C4A, C4B, C4BPA, C4BPB, C5, C6, C7, C8G, C9, CA1, CADM1, CAMK2G, CAMP, CAP1, CASP10, CASP14, CAT, CCL11, CCL13, CCL2, CCL23, CCN4, CD14, CD200R1, CD27, CD274, CD33, CD36, CD44, CD55, CD5L, CD81, CD86, CD99, CDH1, CDH3, CDH5, CDH6, CDK2, CDK8, CEMIP2, CEP350, CFAP410, CFB, CFD, CFH, CFHR1, CFHR2, CFHR5, CFL1, CFP, CGA, CGB1, CGB2, CGB3, CHD1L, CHRDL1, CLCN6, CLDND1, CLIC1, CLU, CNDP2, CNTFR, COL11A1, COL1A1, COL23A1, COL4A1, COL4A6, COL6A1, COL6A3, COMP, CP, CRKL, CRP, CSH1, CSNK2A2, CSNK2B, CST3, CSTA, CTBS, CTNNA1, CTSD, CTTN, CTU2, CXCL10, CXCL12, CYP3A4, CYTH3, DAD1, DAG1, DAPK3, DBNL, DCD, DDOST, DGKK, DKKL1, DMP1, DNAAF11, DNAJC19, DSG1, DUSP3, ECE1, ECM1, EDEM3, EEF1E1, EFEMP1, EFHD2, EFR3B, ELOVL1, EMC10, ENG, ENPP2, EPB41, EPHB2, EPHB6, EPS15L1, ERBB4, ESD, ESM1, ETHE1, F11, F12, F13A1, F13B, F2, F3, F5, F7, F9, FAF2, FAM178B, FAM204A, FAM20C, FAM234B, FBLN1, FBN1, FBN2, FCGBP, FCGR3B, FCHO1, FCN2, FCN3, FCRL3, FETUB, FGA, FGB, FGFRL1, FGG, FKBP11, FLNA, FLT1, FLT3, FLT4, FN1, FOLH1, FSTL3, FTH1, GC, GDF11, GGH, GHRHR, GOT2, GP1BA, GP5, GPI, GPX3, GREM1, GSTP1, GTPBP3, H2AZ1, H2BC5, H4C1, H6PD, HABP2, HBA1, HBB, HBG2, HBZ, HDGFL2, HERC3, HGFAC, HGS, HIBADH, HIF3A, HLA-A, HLA-DQA2, HLA-DRB1, HMCN1, HMGB1, HNRNPD, HP, HPGD, HPX, HRG, HRNR, HSD17B10, HSP90AA1, HSPA1A, HSPA5, HSPA8, HSPD1, HTRA2, ICAM1, ICOSLG, IFIT3, IFNA2, IGF1, IGF2, IGFALS, IGFBP1, IGFBP2, IGFBP3, IGFBP5, IGLL5, IKBIP, IL18BP, IL1B, IL1RAP, IL22RA2, IL23R, IL33R, IL6, IL6ST, IMPDH2, INHBA, ISCA2, ITFG2, ITGA2B, ITGA4, ITGAV, ITGB1, ITGB5, ITIH1, ITIH2, ITIH3, ITIH4, ITM2B, ITPR2, JAG1, JCHAIN, KCNMA1, KDM1A, KDR, KIT, KLHL36, KLK14, KLK3, KLKB1, KNG1, KPNB1, KRT10, KRT17, KRT35, KRT36, KRT6C, KRT82, KRT85, KRT86, KRT9, KRTAP3-1, LAMB1, LBP, LCP1, LDHB, LEPR, LGALS1, LGALS3BP, LNPEP, LPA, LRIG3, LRPAP1, LRRC40, LRRC58, LSAMP, LTBP1, LTF, LUM, LY96, LYRM2, LYZ, MAP3K15, MAPRE1, MASP2, MBL2, MCAM, MDK, MDP1, MET, MICOS10, MMP12, MMP17, MMP2, MMP7, MMP8, MMP9, MMRN2, MNDA, MRPL23, MRPL41, MST1, MT-ATP6, MT-ND6, MTFP1, MTMR3, MTNR1A, MYCBP2, NAA38, NAAA, NAP1L4, NCK1, NDUFA6, NDUFB6, NID1, NID2, NLGN4X, NOTCH1, NOTUM, NRXN3, NUB1, OLFML2B, OMD, OPCML, OSM, PAEP, PAK5, PAPPA2, PCLO, PDE2A, PDGFB, PDIA3, PDXK, PDZD2, PDZD9, PEPD, PF4, PFN1, PGLYRP2, PHB2, PI16, PIGR, PKM, PLAT, PLEK, PLG, PLTP, POLD3, POLR3GL, PON1, POR, POTEE, PPA1, PPBP, PPIA, PPID, PPIF, PPIG, PPP3R1, PRDX2, PRKACA, PRKCA, PRKCZ, PRKX, PROC, PROCR, PROS1, PROZ, PRSS1, PRSS2, PRSS3, PSG1, PSG11, PSG2, PSG3, PSG4, PSG5, PSG9, PTK6, PTPRD, PTPRG, PXDN, PZP, QSOX1, RAB7B, RAN, RBBP7, RBP4, RNF24, RNGTT, ROBO4, RPL41, RTN4R, S100A4, S100A6, SAA1, SAA2, SAA4, SBSN, SCARB2, SCMH1, SCO1, SDC4, SEC11A, SEC61A1, SEC61G, SEL1L, SELENOP, SELL, SERINC3, SERPINA1, SERPINA10, SERPINA3, SERPINA6, SERPINC1, SERPINE1, SERPINF1, SERPINF2, SERPING1, SFN, SFRP1, SH3BGRL3, SH3GLB1, SHBG, SHROOM3, SIGLEC6, SIL1, SLC25A15, SLC25A21, SLC25A5, SLC25A6, SLC35A4, SLC38A1, SLC39A3, SLC39A8, SLC40A1, SLC71A2, SLIT3, SLTM, SMPDL3A, SNRPD3, SOD2, SOD3, SORBS3, SORL1, SPARC, SPCS2, SPINT1, SPOCK1, SPP2, SRSF3, SSBP1, SSR1, STC1, STK17B, STK4, STMN3, STT3A, STX1A, SVEP1, SYNGR1, TAGLN2, TBPL1, TEK, TEN1, TEX15, TF, TFAM, TFPI, TFR2, TGFA, TGFB1, TGFB2, THBS1, THBS2, TIMM17B, TIMM23, TIMP2, TIMP3, TLN1, TM9SF3, TMED3, TMEM97, TMOD1, TMSB4X, TNF, TNFRSF21, TNFSF11, TNFSF13B, TOMM40, TOMM5, TPI1, TPM4, TPSB2, TRIM3, TSPAN14, TSPAN31, TTN, TTR, TUBB1, TYRO3, UPF1, UQCRB, UQCRC1, UQCRFS1, UQCRQ, VASN, VASP, VCL, VEGFA, VKORC1L1, VPS4B, VTA1, VTN, VWF, WDR44, WFDC13, YIPF4, YIPF6, YWHAZ, ZBTB35, ZDHHC14, ZNF208, ZNF280D, ZYX

Column: 12014_2021_9313_MOESM3_ESM.xlsx-n_1-Gene_name
Genes (183): A2M, AFM, AFP, AGT, AHSG, AMBP, APCS, APOA1, APOA2, APOB, APOC1, APOC3, APOE, APOH, APOL1, ATP5PD, AZGP1, BCHE, BMP1, BSG, C1QA, C1QB, C1QC, C1R, C1S, C3, C4A, C4B, C4BPA, C4BPB, C6, C7, C8B, C8G, C9, CA1, CD14, CD27, CD5L, CDH1, CDK8, CFB, CFD, CFH, CFHR1, CFP, CGB1, CLU, CP, CPN1, CRP, CSH1, CST3, CXCL12, CYP3A4, DKKL1, ECM1, ENG, ENO1, ETHE1, F10, F13A1, F13B, F2, F5, F9, FBLN1, FCGBP, FCN2, FCN3, FGA, FGB, FGG, FLNA, FLT4, FN1, GAPDH, GC, GPX3, GSN, GSTP1, H2AZ1, HABP2, HBA1, HBB, HGFAC, HMGB1, HP, HPX, HRG, IGFALS, IGFBP1, IGFBP2, IL33R, IMPDH2, INHBA, ITGA2B, ITIH1, ITIH2, ITIH3, ITIH4, KLK14, KLKB1, KNG1, KRT14, KRT6A, KRT9, LBP, LCP1, LGALS3BP, LRG1, LUM, LYZ, MASP2, MBL2, MMP12, MMP7, NID1, NID2, OMD, OPCML, PAPPA, PAPPA2, PDE2A, PF4, PFN1, PGF, PGLYRP2, PLAT, PLG, PLTP, PON1, PPBP, PPID, PPP3R1, PRDX2, PRKACA, PRSS2, PSG1, PSG11, PSG2, PSG3, PSG4, PSG9, PZP, RAN, RBP4, S100A6, SAA1, SAA2, SAA4, SELENOP, SERPINA1, SERPINA3, SERPINA4, SERPINA5, SERPINA6, SERPINA7, SERPINC1, SERPIND1, SERPINF1, SERPINF2, SERPING1, SH3BGRL3, SHBG, SIGLEC6, SOD3, STC1, TAGLN2, TEK, TF, THBS1, THRB, TIMP2, TLN1, TPM4, TTN, TTR, VCL, VEGFA, VTN, VWF, YWHAZ

Column: 12014_2021_9313_MOESM3_ESM.xlsx-n_2-Gene_name
Genes (98): A2M, AFM, AGT, AHSG, AMBP, APCS, APOA1, APOA2, APOB, APOC1, APOC3, APOE, APOH, C1QA, C1QB, C1QC, C3, C4A, C4B, C4BPA, C6, C7, C8B, C9, CD5L, CFB, CFH, CFHR1, CLU, CP, CPN1, CRP, CSH1, CST3, ECM1, ENG, F10, F2, F5, F9, FCN2, FCN3, FGA, FGB, FGG, FN1, GC, GPX3, GSN, GSTP1, HABP2, HBA1, HGFAC, HP, HPX, HRG, IGFALS, IGFBP2, ITGA2B, ITIH2, ITIH3, ITIH4, KLKB1, KNG1, LBP, MBL2, MMP7, NID1, PAPPA, PGF, PGLYRP2, PLG, PON1, PPBP, PSG1, PSG9, PZP, RBP4, SAA2, SAA4, SERPINA1, SERPINA3, SERPINA6, SERPINA7, SERPIND1, SERPINF1, SERPINF2, SERPING1, SIGLEC6, TAGLN2, TF, THBS1, THRB, TTR, VCL, VEGFA, VTN, VWF

Column: 12014_2021_9313_MOESM3_ESM.xlsx-n_3-Gene_name
Genes (60): A2M, AGT, AHSG, AMBP, APCS, APOA1, APOA2, APOB, APOC3, APOE, APOH, C1QA, C1QB, C1QC, C4A, C4B, C4BPA, C7, C8B, CFB, CFH, CFHR1, CLU, CP, CRP, ECM1, ENG, F10, F9, FCN2, FGA, FGB, FGG, FN1, GC, GPX3, GSN, HP, HPX, HRG, ITGA2B, ITIH4, KLKB1, KNG1, MMP7, PGF, PLG, PSG1, PZP, RBP4, SAA2, SAA4, SERPINA1, SERPINA3, SERPINF1, SERPINF2, SERPING1, TF, TTR, VTN

Column: 12014_2021_9313_MOESM3_ESM.xlsx-n_3_high-confidence-Gene_name; 12014_2021_9313_MOESM3_ESM.xlsx-final_list-Gene_name
Genes (29): A2M, AMBP, APOB, APOE, C1QB, C4B, CFB, CLU, CRP, ECM1, ENG, F9, FCN2, FGG, FN1, GPX3, HRG, ITGA2B, ITIH4, MMP7, PGF, PSG1, PZP, SERPINA1, SERPINF1, SERPINF2, SERPING1, TF, TTR

Column: 12014_2021_9313_MOESM4_ESM.xlsx-all_redundant_proteins-Gene_name; 12014_2021_9313_MOESM4_ESM.xlsx-sorted_by_accession-Gene_name
Caption: to 132 non-redundant proteins are described as differentially regulated with statistical significance (Additional file **4**)  Additional file 4: Table S3. Complete list of proteins described in the literature as differentially regulated from urine samples
Genes (122): A1BG, A2M, ABHD14B, ACTG1, ACTN4, AFM, AHNAK, AHSG, ALB, AMBP, AMY2A, AMY2B, ANPEP, ANXA1, APOA1, APOD, APOE, APOH, ATP6V1A, AZGP1, BPIFB1, C3, CADM3, CD59, CDH11, CFB, CFL1, COL15A1, COL18A1, COL1A1, COL1A2, COL3A1, COL6A1, COL9A3, CP, CRISP3, CSH1, CTBS, CTSA, CTSD, DDR1, DLC1, EGF, ENO1, F2, FGA, FGB, FILIP1, GC, GGH, GLB1, GPR180, GSN, H1-4, HBB, HEXA, HEXB, HMCN1, HPX, HSP90AB1, HSPA5, HSPA9, HSPB1, HSPD1, HSPG2, IGL, ITIH4, KNG1, KRT13, KRT19, KRT2, KRT4, KRT5, LCAT, LDHB, LMAN2, MASP1, MASP2, MMP9, MXRA8, MYH9, NEUROG3, NPC2, ORM1, PGLYRP2, PIGR, PKM, PLG, PON1, PPP1R10, PRDX1, PRSS1, PSG11, PTGDS, PTPRG, PVR, PZP, QPCT, RBP4, ROBO4, SEMG1, SERPINA1, SERPINA3, SERPINA5, SERPINA6, SERPINA7, SERPINB1, SERPINB3, SERPINC1, SFPQ, SHBG, SIAE, SPTAN1, TF, TM2D2, TNS2, TNXB, TPM3, TTR, UMOD, VCP, VIM

Column: 12014_2021_9313_MOESM4_ESM.xlsx-non-redundant_proteins-Gene_name
Genes (120): A1BG, A2M, ABHD14B, ACTG1, ACTN4, AFM, AHNAK, AHSG, ALB, AMBP, AMY2A, AMY2B, ANPEP, ANXA1, APOA1, APOD, APOE, APOH, ATP6V1A, AZGP1, BPIFB1, C3, CADM3, CD59, CDH11, CFB, CFL1, COL15A1, COL18A1, COL1A1, COL1A2, COL3A1, COL6A1, COL9A3, CP, CRISP3, CSH1, CTBS, CTSA, CTSD, DDR1, DLC1, EGF, ENO1, F2, FGA, FGB, FILIP1, GC, GGH, GLB1, GPR180, GSN, H1-4, HBB, HEXA, HEXB, HMCN1, HPX, HSP90AB1, HSPA5, HSPA9, HSPB1, HSPD1, HSPG2, ITIH4, KNG1, KRT13, KRT19, KRT2, KRT4, KRT5, LCAT, LDHB, LMAN2, MASP1, MASP2, MMP9, MXRA8, MYH9, NEUROG3, NPC2, ORM1, PGLYRP2, PIGR, PKM, PLG, PON1, PPP1R10, PRDX1, PRSS1, PSG11, PTGDS, PTPRG, PVR, PZP, QPCT, RBP4, ROBO4, SEMG1, SERPINA1, SERPINA3, SERPINA6, SERPINA7, SERPINB1, SERPINB3, SERPINC1, SFPQ, SHBG, SIAE, SPTAN1, TF, TM2D2, TNS2, TNXB, TPM3, TTR, UMOD, VCP, VIM

Column: 12014_2021_9313_MOESM4_ESM.xlsx-N_1-Gene_name
Genes (24): ALB, AMBP, AMY2A, C3, COL1A1, COL3A1, CP, FGA, GC, GSN, HBB, HPX, HSPG2, KNG1, KRT2, LMAN2, PLG, PTGDS, RBP4, SERPINA1, SERPINA5, SERPINC1, TF, UMOD

Column: 12014_2021_9313_MOESM4_ESM.xlsx-N_2-Gene_name
Genes (6): ALB, AMY2A, CP, GC, SERPINA1, SERPINC1
